Paper: PMC8178147
Source: Rummagene, which extracts columns of genes from supplementary tables. Genes are given as human symbols even where the study used another organism, and not in the table's order.

Column: 395_2021_Article_880.nxml--Gene
Caption: sequences of primers used in this study and corresponding annealing temperatures are presented in Table**1**  List of primers used in the studyANPBNPCol.3EGFPHSP70RCAN1RPL32SMITTGF-β
Genes (6): HSPA1A, NPPA, NPPB, RCAN1, RPL32, SLC5A3
